Gene lists read by software from the paper's tables and supplementary files (Rummagene). Names were converted to human gene symbols, whatever the organism studied; row order is not kept.

Genes (8): C6, C3, C12orf57, C5, C7, C2, C9, C4A
Column: 1472-6947-12-98.nxml--Concept_node
Caption: of the meningitis disease. The FCM model, consisting of 20 concept nodes (see Table **1**)  Concepts of the FCM model for diagnosing meningitis diseaseC1C2C3C4C5C6C7C8C9C10

Paper: PMC3473237
